Paper: PMC8978517
Source: Rummagene, which extracts columns of genes from supplementary tables. Genes are given as human symbols even where the study used another organism, and not in the table's order.

Column: MOL2-16-1591-s001.docx-1-Gene
Caption: was described previously [17]. The specific sequences of shFBP1 are provided in the Table **S1**  Fig. S1. The IC50 values of Gemcitabine, MK2206, and JQ1 in both MIA PaCa‐2 and Capan‐1 cells after knockdown of FBP1. Fig. S2. FBP1 regulates the sensitivity of PARP and DNMT1 inhibitors. Fig. S3. USP7 inhibits the nuclear translocation of FBP1. Fig. S4. The deubiquitination mediated by USP7 modulated the sensitivity of PARP inhibitors through the DNMT1/PARP1 complex. Table S1. Sequences for primers used for shRNAs and RT‐qPCR  Click here for additional data file
Genes (8): FBP1, GAPDH, RAD51, RBBP8, TP53BP1, XRCC3, XRCC5, XRCC6
